Gene lists read by software from the paper's tables and supplementary files (Rummagene). Names were converted to human gene symbols, whatever the organism studied; row order is not kept.

Genes (6): LPAR3, LPAR1, USP10, LPAR2, POU5F1, SOX2
Column: 41416_2023_2355_MOESM1_ESM.docx-4-Gene
Caption: (n = 79) using ELISA. The detailed clinicopathological characteristics are shown in Supplementary Table **S1**  Supplemental material

Paper: PMC10539369
